Paper: PMC7530470
Source: Rummagene, which extracts columns of genes from supplementary tables. Genes are given as human symbols even where the study used another organism, and not in the table's order.

Column: PD2020-4687530.nxml--Patient
Caption: six years after the operation. The profiles of the control patients are summarized in **Table 2**  Clinical profiles of the control patientsC1C2C3C4C5C6C7C8C9C10C11C12C13C14C15C16C17C18C19C20C21C22
Genes (12): BBS9, C12orf57, C2, C3, C4A, C5, C6, C7, C9, PLAC8, SUPT20H, TBL1XR1
